Paper: PMC9822106 (part 20 of 178)
Source: Rummagene, which extracts columns of genes from supplementary tables. Genes are given as human symbols even where the study used another organism, and not in the table's order.

Column: pcbi.1010761.s009.xlsx-Endo_GEMs-V2104
Genes (28): DCP2, TET2, ST3GAL1, SGF29, RNF214, FAM8A1, TMF1, PDE9A, ZNF699, NR2C1, TOP3B, GTPBP2, DRC2, ATP1B3, EMP2, APAF1, GGA2, XPA, SYNJ1, SLMAP, NACC2, ZNF280D, MAP4K2, VPS36, ING3, POLM, PABIR2, MEX3C

Column: pcbi.1010761.s009.xlsx-Endo_GEMs-V2105
Genes (26): RNF19B, COX7A1, CUL4B, RBM43, H4C5, ADAMTS4, RNASE7, BST1, SERPINE1, TUG1, ZCCHC8, ZNF25, ARL4A, MCTP1, ARK2N, ZNF514, EML3, DDX19A, IFITM1, TUBB4B, AOAH, CASD1, ZNF184, DENND1A, RFTN1, CDK11B

Column: pcbi.1010761.s009.xlsx-Endo_GEMs-V2106
Genes (29): RABGAP1, ABHD10, HINFP, NOL12, FNIP2, RAP2C, STAM2, STK24, ALDH2, TLE4, TRIM35, NISCH, SYMPK, STXBP3, ZNF611, INPP4A, TENT4A, CLMB, RND3, DDI2, WDR73, MXRA5, KIZ, TMEM167B, RGP1, DAAM1, CERT1, PAQR7, NAA16

Column: pcbi.1010761.s009.xlsx-Endo_GEMs-V2107
Genes (25): MAP4K4, MAML2, FOSB, CPEB4, KRT8, CALD1, PPFIBP1, SPON2, CENATAC, TOP2B, CAMTA2, SH2B1, AP5B1, ARPIN, DENND1B, RNF6, HELQ, ZNF721, NR5A2, DNAJC5, PLTP, NAA16, MYO7A, ERO1B, TANGO6

Column: pcbi.1010761.s009.xlsx-Endo_GEMs-V2108
Genes (27): RASSF3, BROX, CD200, RUNX1T1, BTAF1, ZNF605, CCDC28A, ZFYVE26, ARHGAP29, SLC7A11, RPS6KC1, NLK, ANKRD13A, SP140L, INTS15, MYEF2, ZFX, SPHK1, TSPYL4, ING5, TUG1, ATXN1L, AGAP4, YTHDF1, POC1B, MIIP, ICE2

Column: pcbi.1010761.s009.xlsx-Endo_GEMs-V2109
Genes (26): TAF3, ZDHHC17, ZNF117, TIRAP, ADGRL4, POLR3E, ACKR3, SGIP1, EGLN1, RPGR, CORO1C, FYCO1, XYLT1, SUZ12, C3orf38, PLEKHG2, YPEL2, TFPI, NRROS, ALOX5, FBXL5, SENP5, FRMD8, KRT81, CRLF3, POLR2J2

Column: pcbi.1010761.s009.xlsx-Endo_GEMs-V2110
Genes (27): EML4, S100A13, HEATR3, RBMXL1, ZCCHC2, ANKRD49, SPRR2A, ATG13, GCNT2, HP, CH25H, NPTN, GPATCH2L, CHERP, MLLT6, PHF8, LRIG1, TMT1A, RFTN1, HSPH1, ZNF184, MYO6, TCP11L2, CD34, WRN, POLR2J2, ITGA1

Column: pcbi.1010761.s009.xlsx-Endo_GEMs-V2111
Genes (27): MXD1, SCAI, PTGR3, NRDE2, JUNB, SMARCA2, ZFP14, MRI1, ATP7A, C19orf47, SCN3B, CSNK1G3, PECAM1, ZNF506, HHEX, MYL1, NEIL2, DGKA, NCOA2, ARL14EP, FBXO11, CHSY1, PTPRB, ADAT1, RIN2, ZNF675, VPS13B

Column: pcbi.1010761.s009.xlsx-Endo_GEMs-V2112
Genes (24): PPP1R15B, SUPT20H, ASRGL1, DGCR8, ZSWIM9, ASXL2, LYST, LIMK1, IFT38, MAN2A1, SMURF2, CWF19L2, FBXO44, EP300, RANBP9, MTUS1, SATB1, SWAP70, RNGTT, TRAPPC11, AFTPH, MEMO1, AP3M1, TBL1X

Column: pcbi.1010761.s009.xlsx-Endo_GEMs-V2113
Genes (27): NIN, NCOA6, POMC, CCNYL1, CNOT10, SCAPER, TRIM41, GPS2, D2HGDH, NEDD1, PITX1, RNF141, KMT2B, ATG13, G2E3, SAT1, C1QA, MOSPD2, UBE2W, EDRF1, CDK13, ZNF124, MAP3K12, C12orf75, STX16, AZI2, TTC7A

Column: pcbi.1010761.s009.xlsx-Endo_GEMs-V2114
Genes (26): GBP1, ZC3H7A, EDRF1, KMT2D, FHIP2B, BEX4, TRAPPC2, AGTPBP1, KIN, DPYSL2, TPCN2, ITGA2, SP1, NADSYN1, TMED5, SMOC2, H3-5, GK, ADGRL4, ZNF518A, BCAM, LIN37, IFI44, KLHL12, DDX19A, UACA

Column: pcbi.1010761.s009.xlsx-Endo_GEMs-V2115
Genes (28): ZNG1B, N4BP1, TMEM120B, RAD51D, AP5Z1, L3MBTL3, PRR5L, FCF1, RAB30, CENPL, FHIT, S100A7, SWAP70, CABP4, BDP1, WDFY3, PRRC2A, H6PD, PRKAR2A, ZNF880, PGAP3, CCDC71L, IRAK4, AP1G2, HOOK3, UBE4A, ATP5MGL, ELMO2

Column: pcbi.1010761.s009.xlsx-Endo_GEMs-V2116
Genes (26): PPFIBP1, ARID1A, URI1, HMOX1, PSME4, INPP4A, FAM76A, MICB, C1orf21, B3GAT2, MAML2, MAP2K6, GPATCH1, DENND1B, PRDX1, GAB2, MRPL10, GAS7, ANKDD1A, PIGM, LYRM1, TRAPPC8, USP53, EGR1, ETFDH, MAN2A1

Column: pcbi.1010761.s009.xlsx-Endo_GEMs-V2117
Genes (25): MROH1, PPP6R3, SLPI, PURA, SLC6A6, ZNF182, NEK9, ZSWIM6, NVL, ICE2, MMRN1, ZNF671, ZNF699, SGSM1, PUS10, TUBB, AP1G2, LRP3, F3, RPS6KA5, HECA, ZNF148, DST, DENND10, NLRX1

Column: pcbi.1010761.s009.xlsx-Endo_GEMs-V2118
Genes (27): TRPV2, SCRN2, DGKA, F8A1, MBD3, GAB2, ZNF324, TAB3, DDX19A, EP300, NOL10, MLLT6, BLTP1, IL32, HSD17B7, TMED8, TUBD1, MTRFR, RGPD5, BAG3, CD9, MON1B, PIGN, CAVIN3, STRADA, TENT2, ARL4C

Column: pcbi.1010761.s009.xlsx-Endo_GEMs-V2119
Genes (26): ANAPC1, EXD3, DIPK2B, GTF2H2, EDRF1, TMEM45A, STRN, TECPR1, GPR82, XKR8, ZNF726, TVP23C, BHLHE40, KDM2A, TARS3, DGLUCY, CCDC3, KRABD2, CD68, OCEL1, CSNK1G3, PTP4A3, PLCG1, FOSB, THSD1, EGR3

Column: pcbi.1010761.s009.xlsx-Endo_GEMs-V2120
Genes (26): SPTBN1, IGSF8, MSL1, MCM5, MRPL1, CTSV, ARSA, CEBPD, PPP1R12B, U2AF1, RGS5, TOB2, LTBP4, ZNF526, REXO1, PECR, ADAM12, VPS26B, LARP4B, APOLD1, NCOA1, KHDC4, ZC3H18, MFGE8, TUBA1A, B3GNT2

Column: pcbi.1010761.s009.xlsx-Endo_GEMs-V2121
Genes (25): LDLRAP1, RAPGEF6, CACUL1, CSGALNACT1, CHD7, RHOT1, JAK3, USP18, LGALS7B, AQR, LY75, UBXN11, DIPK2A, WDR11, NPHP3, LTN1, DENND5A, TLE1, RALGAPA1, DYRK1A, PTPRB, RBM22, CXCL13, GRIPAP1, MAFF

Column: pcbi.1010761.s009.xlsx-Endo_GEMs-V2122
Genes (24): PDE4A, RHBDD1, PHKA2, CHSY1, HEXIM1, ITGA9, SCLT1, CUL9, WDR89, POLK, VHL, POGK, EBF1, LGALS7, RAD9A, THEM4, CLDN5, KLHDC4, TRMT10C, EME2, NCK2, PARP16, POU2F1, SSBP3

Column: pcbi.1010761.s009.xlsx-Endo_GEMs-V2123
Genes (26): NISCH, CUL5, SLC35E2B, CLCA4, ZNF429, LIPA, GNAQ, ITPK1, MLLT10, RPS6KC1, POLR2J2, CLEC2D, MSC, CERK, BRF1, LAMA4, RRAGB, B4GALT5, PGGHG, MAP1LC3A, DNAJB1, ZNF155, ARSD, ICA1L, AP1S2, WDR48

Column: pcbi.1010761.s009.xlsx-Endo_GEMs-V2124
Genes (28): WASHC4, ATG2A, ZNF526, COL5A2, KDM1B, TMEM131, TMEM80, SLC35A1, YOD1, KLF16, CD226, ZBTB34, RGS16, ECE1, REC8, EHMT2, SLC25A24, TAF6L, CPE, ABCC10, KDM6A, PIK3CA, METTL4, YBEY, FHL3, SPRR2A, ZNF561, NEK9

Column: pcbi.1010761.s009.xlsx-Endo_GEMs-V2125
Genes (27): MMP1, PPP1R10, PRXL2A, VPS11, SDCBP2, OTUD5, TFCP2, DCN, OSBPL7, BST1, SLC43A2, TSC1, GASK1B, ABR, DPYSL2, SMAD4, RFFL, PDE4A, CENATAC, NSUN3, PLXND1, TBC1D20, RFX7, VMAC, KLC1, HEATR1, SLC39A8

Column: pcbi.1010761.s009.xlsx-Endo_GEMs-V2126
Genes (27): GRN, AP3S2, BMP2K, ATF7IP, F2R, ITGB2, CRACR2A, ADGRF5, PPOX, CRABP1, NSUN3, SFT2D2, CTCF, CCDC32, PWWP2A, EHMT2, AGFG2, STXBP2, NACC2, ZC3H12A, PPP6R1, TOP2A, PKIG, REXO1, YLPM1, MAML1, SEMA6A

Column: pcbi.1010761.s009.xlsx-Endo_GEMs-V2127
Genes (27): ARK2N, A2M, USP18, URGCP, ZNF224, MKLN1, RAF1, PRPF3, ATG9A, CYP1B1, ZC3H8, SLC36A4, RUNX1, LTB4R, SPP1, ZNF518A, ZNF420, SPNS2, MBD3, ATP6V1A, SMG5, RPA1, SHPRH, ZNF431, SSH1, HERC2, ZDHHC21

Column: pcbi.1010761.s009.xlsx-Endo_GEMs-V2128
Genes (28): ANKFY1, PIK3CA, DMKN, APAF1, GABARAP, SULT2B1, LRBA, ABCB10, ZNG1E, ZNF281, SFN, LGALS1, MPPE1, B3GAT2, ZNF652, SH3BGRL2, TCFL5, NR3C1, PPP1R21, MX1, HSPA1L, TSLIG3B, THAP5, UBLCP1, SFXN3, SPOP, POFUT2, SZT2

Column: pcbi.1010761.s009.xlsx-Endo_GEMs-V2129
Genes (28): HEMK1, RAB21, RABEP2, ARMCX5, POU2F1, STAT5B, FBXO38, DPYD, RTN1, RPS3, CD200, FAM193A, UBLCP1, A2M, ADM5, VPS8, SERPINH1, SLC25A36, SOX18, ELMO2, CAVIN3, SYNJ1, GDPD5, DGAT2, INTS4, ADAT1, ZNF292, INPP5F

Column: pcbi.1010761.s009.xlsx-Endo_GEMs-V2130
Genes (27): UVRAG, STK24, RDH13, PHC2, ZNF266, C19orf47, MCM5, ZNF790, VPS9D1, ADAMTS10, NPIPA1, CCDC50, NFX1, NAA30, ARSD, RPS6KA3, EPAS1, VIM, KIF2A, DENND4A, RAB1B, UMAD1, TOR1AIP1, RFX7, PECR, PALM, PTPN12

Column: pcbi.1010761.s009.xlsx-Endo_GEMs-V2131
Genes (25): YBEY, BRD10, H4C3, MTHFR, IREB2, NR5A2, ENGASE, YTHDF1, HSP90AA1, ZDHHC17, GTPBP1, PAQR3, MROH1, PCIF1, LPCAT4, KLF2, NFE2L3, COG2, EXD3, CTDP1, TESC, PRKX, ANKHD1, IGIP, SNN

Column: pcbi.1010761.s009.xlsx-Endo_GEMs-V2132
Genes (27): NRDE2, POLH, TRAFD1, RAB13, GON4L, DISC1, PPP6R1, PEX6, GTF2H2, SYT15, KCNK6, MMP10, PRPF3, FXYD7, GEMIN7, SLC38A12, FCHSD1, USP47, CMTM4, HHEX, FLVCR1, TXNIP, ARL5B, ISG20L2, CEP295, ZNF518B, WDR59

Column: pcbi.1010761.s009.xlsx-Endo_GEMs-V2133
Genes (28): ZMYM5, CDK5RAP1, GIMAP8, CSKMT, BRAF, CEP135, ST3GAL6, ATP13A2, PLK1, GPAT4, CUTC, CDC14A, ITFG2, ANKH, IRAK2, TDP1, OSGEPL1, NOTCH1, NRIP1, FAM76B, ZNF302, TAB2, PBRM1, RAB3GAP2, SCAPER, FAXDC2, ZNF778, DNAJB1

Column: pcbi.1010761.s009.xlsx-Endo_GEMs-V2134
Genes (25): HAUS3, CAPN15, PEX26, ZNF703, MTMR12, GOLGA4, FBXL20, SMG7, AP5B1, NPRL3, STARD9, IFIT1, UCHL1, ZNF83, ZNF583, CD14, ZHX3, SCYL2, RNF141, IER5L, GPR162, SLC35E3, MAGEH1, PNPLA8, YBX3

Column: pcbi.1010761.s009.xlsx-Endo_GEMs-V2135
Genes (27): ZC3H4, MAN1C1, PNPLA6, KIAA1328, WWC3, HBA2, SLFN12, S100A2, BEND7, PLEKHG2, FCER1G, CCDC9, CLASP2, EPHA2, GOLM2, TPCN1, FBXW11, SETD7, SLC10A7, DNAJC27, PDLIM3, UBR2, EFHC1, SIMC1, SLC9A9, AMDHD2, MAPRE2

Column: pcbi.1010761.s009.xlsx-Endo_GEMs-V2136
Genes (22): PPP1R15B, RAF1, CYP2R1, ZNF585B, FEM1A, DHRS1, RAB33B, THAP5, MTERF2, MTERF1, ZNF778, FAM76B, ZSCAN18, ARIH2, TAOK1, TTL, GAS6, SQLE, ZDHHC7, ARSG, RORA, ACAP3

Column: pcbi.1010761.s009.xlsx-Endo_GEMs-V2137
Genes (29): TMED8, ZNF7, OGT, PPM1D, PRPF3, CCP110, NUDT19, NREP, FGFR1, MX1, MMP10, MEF2A, C15orf40, NEDD9, FGR, QRSL1, NAAA, RPS6KA5, ABCA5, STN1, GZMB, MFHAS1, ZBTB4, TRIM23, ZNF516, WDR54, EXD3, CD226, RPTOR

Column: pcbi.1010761.s009.xlsx-Endo_GEMs-V2138
Genes (27): LRP3, SFSWAP, SIK3, ANTXR2, NBPF15, SLFN11, KLHL28, KRABD5, HBB, ADAM17, RNF103, AKTIP, KIN, ATF5, LETM2, CGRRF1, RAD17, DRAM1, RABL2B, MRGPRF, ATP6V0A1, RYBP, EXOC8, RESF1, SRD5A3, RNF169, TNFRSF4

Column: pcbi.1010761.s009.xlsx-Endo_GEMs-V2139
Genes (28): FBXL20, EP400, SLC7A6OS, ZSCAN25, ANAPC1, USP7, SPTY2D1, CD226, RNF24, IFI44, FGFR1, ZNF12, CCDC32, ATF3, RNF141, PIAS2, MBD5, SH3BGRL2, RAB31, FAR2, PYGL, TESC, SMNDC1, TUBA1B, ATXN2L, AKAP7, PLCG2, SAMD8

Column: pcbi.1010761.s009.xlsx-Endo_GEMs-V2140
Genes (29): ATG7, DZIP3, IPCEF1, MGRN1, BANP, ZNF600, PRPF3, EMP1, SH2D3C, POSTN, RAB3D, RASA4, CD300C, RABL2A, CYB5D2, NPRL3, STARD9, ENG, SETX, RAB9A, SBF1, ABL2, DNAH1, ISG20L2, AGAP9, NBR1, SETDB2, GPATCH1, BRD9

Column: pcbi.1010761.s009.xlsx-Endo_GEMs-V2141
Genes (25): MAPK14, BDKRB2, RPGR, ARHGAP25, MEOX1, EMILIN2, MRPL10, ARB2A, SCAPER, RFTN1, AP3M2, AP4E1, GNB4, METTL22, LMNA, HMGCR, EIF2AK3, CWC25, GCA, CYP4V2, DPF2, RAP2C, UBE2G2, PLCL1, EIF4E3

Column: pcbi.1010761.s009.xlsx-Endo_GEMs-V2142
Genes (25): CCL4L2, RANBP10, GJA1, SCYL2, KDR, CNOT6, RIF1, H2BC21, MAPK11, SNX29, ARHGAP12, ZNF37A, GEMIN7, MICAL3, MLH3, LEMD3, SEC24D, KRT18, DPP4, C11orf71, SPINT1, THAP7, BLTP1, AGK, MALT1

Column: pcbi.1010761.s009.xlsx-Endo_GEMs-V2143
Genes (28): PTCD3, KDM1B, CALHM2, DUSP2, WDR59, CCDC186, ATOSA, CNKSR3, TGFBI, SIRAL2, KDM3B, IKZF5, ZNF770, ARHGAP18, CTTN, CCDC18, ZHX3, MED26, ANKRD52, TSHZ3, ETS2, CTBP1, SMAD1, B3GALT4, PIDD1, PPBP, TRAPPC2, PLAC9

Column: pcbi.1010761.s009.xlsx-Endo_GEMs-V2144
Genes (28): MTREX, MYLIP, GIMAP7, UPF3B, BBS9, COQ10A, RIC1, RESF1, RPS6KB1, CREBZF, AKT3, ARMC8, EXOG, RIN3, MARCKSL1, CDH23, SPATA20, SMG6, DCN, PPFIBP1, CCRL2, NUDCD3, ZBTB37, CARS2, TMEM161B, USF1, CFH, KLF4

Column: pcbi.1010761.s009.xlsx-Endo_GEMs-V2145
Genes (27): PYROXD1, SKIC3, RAB21, ATP11A, HPS3, DCAF16, METTL22, SHROOM1, SF3B3, TSPYL2, RAB24, ANKHD1, GIMAP6, ROBO4, LILRB1, IVL, PPP1R14B, MSL2, ZNF821, ACKR3, MAPDA, YTHDF3, ANKRA2, DUSP10, SLC38A7, BCLAF3, RNF125

Column: pcbi.1010761.s009.xlsx-Endo_GEMs-V2146
Genes (28): LY96, USP25, MIS18BP1, DIPK2A, THUMPD1, RAB31, ZNF217, ABCC10, SPG11, CDKN2A, FCSK, SERPINB5, ZDHHC20, HIVEP2, RND3, CUX1, NUFIP2, MFSD11, OCEL1, SHISA2, TMEM131, SLC8B1, MTMR12, SNTB2, SMARCC2, ITGA1, H1-4, SCLT1

Column: pcbi.1010761.s009.xlsx-Endo_GEMs-V2147
Genes (25): CD200, SUSD6, ZIK1, FAM217B, TSLIG3B, HUWE1, SMAD4, ST6GALNAC6, BCAT1, BLTP3B, NHSL2, FBXL4, FIG4, KBTBD3, GOLGA8B, BRD10, CCL2, FOXK1, SC5D, CYB5D1, HSPA1A, BST1, TP53INP2, EXOC3, METTL16

Column: pcbi.1010761.s009.xlsx-Endo_GEMs-V2148
Genes (27): CD9, ETV3, KLHDC1, GARIN2, TAB2, KAT8, GXYLT1, RLF, NPLOC4, HMOX1, HELZ2, GCLM, DNAJA4, NISCH, CARNMT1, COL6A2, ZNF254, TTYH3, TRRAP, DHX57, PDLIM4, ZNF480, ZBTB44, FAM193A, ADAMTS1, GALK2, MAST4

Column: pcbi.1010761.s009.xlsx-Endo_GEMs-V2149
Genes (27): PIP4P2, ITCH, UBLCP1, FURIN, ARHGAP35, TAF4, TTLL3, CENPW, PNPLA2, VMO1, PCDH17, ELP2, SLC25A36, SRRT, ZNF821, LRRC37B, PIGR, DDX19A, SLC27A3, RPAP1, CUL5, SNAPC4, PTBP2, ZNF587, ASXL1, ZNF92, GPD2

Column: pcbi.1010761.s009.xlsx-Endo_GEMs-V2150
Genes (26): ITGA5, RAF1, MINDY2, XPA, ZNF234, TSPAN4, SKIC2, TOGARAM1, USP12, RPAP2, CCDC174, CD68, MYO5A, MEMO1, SLFN12, LRP2BP, UFL1, CPD, ZBED5, RNF125, ADAM12, ZNF267, PIKFYVE, VPS54, ARHGAP1, ZNF814

Column: pcbi.1010761.s009.xlsx-Endo_GEMs-V2151
Genes (27): ABTB3, BEX3, ALOX5AP, MYL9, INPP5F, DDHD1, LTO1, BDP1, EBF1, PPP6R1, FAM193A, HERC1, CLCN6, RNPC3, LY6K, VSTM1, CCL20, MIGA1, COG5, GAPDH, MAFK, ME2, NPRL3, FXYD3, TRMT10C, UBA1, GPATCH2L

Column: pcbi.1010761.s009.xlsx-Endo_GEMs-V2152
Genes (28): LINS1, CCDC191, YTHDF1, ELMO2, USP38, AQP3, RRM2B, ANKMY1, PHF7, ZNF787, NAP1L5, KIF3A, SMARCA2, RAB8B, MED16, RALGAPA1, NOL9, NRROS, AKAP10, PRSS27, SUN1, NBPF12, FCSK, SEC23A, UBXN7, ELL2, PHACTR4, LY96

Column: pcbi.1010761.s009.xlsx-Endo_GEMs-V2153
Genes (27): ARHGAP29, GM2A, HELLS, XPNPEP3, MDM4, ZFHX3, RAD51D, STIM1, AOPEP, DENND6A, ZNF721, SLC7A6OS, CIITA, JADE1, NISCH, SUGP2, R3HDM2, PTX3, LYVE1, PHF21A, GSK3B, SNX10, CLOCK, NFIB, RLN1, C18orf32, USP22

Column: pcbi.1010761.s009.xlsx-Endo_GEMs-V2154
Genes (28): ZNF700, ZDHHC20, CLDN1, UBAP1L, WDR73, TNFRSF4, PITPNC1, SMAD5, FURIN, NUP214, FAM53C, GNPAT, PYROXD1, SGSM2, PTPRN2, TARS3, CUL2, NABP1, ATF5, SMIM14, KLRG1, ARL8A, ETS2, SERPINH1, NOL4L, APOC1, FKRP, ZYG11B

Column: pcbi.1010761.s009.xlsx-Endo_GEMs-V2155
Genes (26): ZNF830, SCLT1, AKT2, CWC22, GAB1, PCGF3, TMEM164, FBXO28, ZNF280B, IER5L, CCDC80, STYX, SLC37A3, ASTE1, ZNF514, HACD1, SERINC5, ITFG2, INTS4, XPNPEP3, VPS45, PARP10, CHORDC1, COL6A2, C3orf38, POMT1

Column: pcbi.1010761.s009.xlsx-Endo_GEMs-V2156
Genes (28): CDK17, S100P, HEXD, PRXL2A, DNAAF9, ELMOD3, MGA, KIAA0586, KRT7, ZEB1, PTMA, LAYN, MCRIP2, FOLR2, JMJD6, CEP85L, INAFM1, CENPC, PLA2G6, NPIPB5, CACUL1, DAB2, DUSP5, GSR, ETV1, P2RX7, KRIT1, TNFRSF1B

Column: pcbi.1010761.s009.xlsx-Endo_GEMs-V2157
Genes (28): BRD1, STATH, LUM, E2F3, EXOC3, KAT8, TCF4, SLC35E2B, PDLIM4, SACM1L, ITPRIPL1, STRN3, CNST, CREB5, SLC17A5, TUBA1A, IL1R1, SH3BGRL2, IPCEF1, MAP4K2, CACNA1A, GGA2, NBPF15, AKAP10, PHC1, SPAST, GTF2H2C, STXBP3

Column: pcbi.1010761.s009.xlsx-Endo_GEMs-V2158
Genes (27): SS18L1, METRNL, CRY1, CKS2, RAB29, AP5Z1, ANKFY1, C17orf67, MEF2C, SKIC2, USP10, AXIN1, PROSER3, HELZ, TNNI2, ZNF26, ZNG1E, TRIM25, UACA, GPX3, LCORL, ARB2A, ARPIN, DUSP10, S1PR3, VCL, ZNRF1

Column: pcbi.1010761.s009.xlsx-Endo_GEMs-V2159
Genes (28): KIAA0232, ERAP1, YJU2B, LTO1, ASRGL1, CIPC, EMCN, CLDN15, COL3A1, PLEKHF2, NOMO1, JAG1, EXOG, PURB, DYRK1A, SCYL3, MCM3, PPP2R5E, STAP1, MCM7, CCDC144A, MAFK, THAP5, PRSS23, FAR2, MIGA2, PARP6, CLSTN3

Column: pcbi.1010761.s009.xlsx-Endo_GEMs-V2160
Genes (25): STK11, CNOT8, ZNF160, UNK, GRN, MCM9, LHPP, GOLGB1, VWA5A, EED, UVRAG, RPS6KA4, AKT2, RHBDD1, OLFML2A, AGGF1, MLLT11, RRAGB, ELMO1, SSBP2, RREB1, DENND6A, DYNLL2, HELZ, SYMPK

Column: pcbi.1010761.s009.xlsx-Endo_GEMs-V2161
Genes (26): ARHGEF40, ZSWIM4, CBX7, SETDB1, PAPOLG, SOD3, NCOA7, SBNO2, TMEM127, BIRC5, CNTNAP3B, B3GALT4, BACH1, NUP214, PABIR3, MAP3K1, TMEM91, RAB29, CDK10, COL4A1, RAD51D, SF3A2, TOP3A, PROSER1, CXCL1, SFMBT2

Column: pcbi.1010761.s009.xlsx-Endo_GEMs-V2162
Genes (27): RAB33B, MAGEH1, TSHZ1, FIG4, ZNF134, RPA1, ZNF567, TXNIP, TMEM273, C2orf76, POMT1, KLF11, MAPKAPK2, ASXL1, EPC2, OSTM1, TSPYL2, LY96, ABHD2, CDK1, SGK1, LRRC8C, IGFBP3, CRCT1, ENG, JOSD1, RECK

Column: pcbi.1010761.s009.xlsx-Endo_GEMs-V2163
Genes (27): MSH3, KANSL2, PHF7, NR2F2, KAT6B, SNAI1, SF3B3, SLC25A42, HIPK3, SPTLC2, SLC9A6, ZNF84, PDLIM4, MED29, CMC1, GARRE1, CDK19, GPR155, AP3M1, BNIP3, COP1, BAG5, JAK2, MAST4, PDLIM5, RASA4, ZNF333

Column: pcbi.1010761.s009.xlsx-Endo_GEMs-V2164
Genes (26): PTPRN2, SRGAP2C, XAB2, SETD5, SPRR2G, CCN1, MAPK11, CHD1L, OGFRL1, NXPE3, VAV3, ICE2, ZBTB1, SPTLC2, TRIM35, POLR1F, METTL3, COXFA4L3, URGCP, MAP3K5, TANGO2, MYCT1, PANK2, ARSA, USP47, SMPD1

Column: pcbi.1010761.s009.xlsx-Endo_GEMs-V2165
Genes (27): ZNF10, ERO1B, NINL, SYNJ1, CD14, NEU3, ADPRH, IQCB1, DGCR8, TAL1, ZNF37A, LAMC1, ALS2, CHMP6, ARHGAP35, CEP295, FNIP2, DNAAF2, OTULIN, SBF2, PIK3AP1, NSUN6, RBM14, SUCO, RPS6KC1, HES1, POLM

Column: pcbi.1010761.s009.xlsx-Endo_GEMs-V2166
Genes (26): AKAP7, TNPO3, ARL8A, TRIM23, CUX1, COL18A1, RNF146, ASB8, BLOC1S6, CLASP2, WDR48, XPO6, LYRM7, SEC24C, TTYH3, ATP9B, ZNF589, MLYCD, AMFR, PITPNC1, SAP30, SNX18, RNF135, RPS3, ZNF678, ME2

Column: pcbi.1010761.s009.xlsx-Endo_GEMs-V2167
Genes (29): SPG11, CCDC32, AQR, NPL, STX11, DAAM1, ADNP2, ZNF100, JARID2, ZC3H12A, NCOA6, RALGPS2, HOOK3, AKAP12, NUMA1, TNFRSF18, PHC2, CTHRC1, METAP1D, TBC1D25, FILIP1L, PDP1, TRIM35, MTMR11, XIAP, NSUN6, ARHGEF40, ENDOV, POU5F2

Column: pcbi.1010761.s009.xlsx-Endo_GEMs-V2168
Genes (25): TSHZ2, B3GALT4, PPP1R15B, HINFP, SLC30A1, WDR37, ANKRD36, SDR42E2, PRDM1, RC3H2, FRMD8, ANKRD37, RNF214, FNIP2, CENPB, CFAP410, PACS1, EPM2AIP1, GPD1L, MMGT1, UMAD1, TNS2, RNF4, CHD7, ZNF487

Column: pcbi.1010761.s009.xlsx-Endo_GEMs-V2169
Genes (26): NPEPPS, IKBKB, CLSTN1, PAXIP1, STX16, OLFML3, TBL1X, ZNF766, MINDY1, UGCG, COL15A1, PIK3CB, TPM1, C15orf40, SETD6, THBD, EGR1, KAT7, EGR3, CCL28, ANKRD37, ZBED5, SNRNP48, PPP1R3B, SPTLC2, RHBDF2

Column: pcbi.1010761.s009.xlsx-Endo_GEMs-V2170
Genes (25): TMEM255B, ZNF429, TDP1, CALD1, STC2, RUNDC1, COL6A3, SPEN, CSF1, PPTC7, PPOX, PDS5A, ARK2N, SMG7, HERC5, WDR5B, TOR1AIP1, TMEM100, COMP, RGS16, ZNF780B, ASAH1, TRIP12, QSOX1, ZNF331

Column: pcbi.1010761.s009.xlsx-Endo_GEMs-V2171
Genes (27): DCP1B, FAM43A, PRRC2B, ZNF304, SPAG9, ZNF875, MED15, LMBRD2, R3HDM1, LDLRAD4, MTM1, STAT5A, URGCP, CDADC1, FEM1A, GALNT11, IKBKB, TMF1, TASOR2, TOR1AIP1, SOS2, CCNK, DIPK2A, ZNF347, SRGAP3, ATP6V1A, EED

Column: pcbi.1010761.s009.xlsx-Endo_GEMs-V2172
Genes (27): GIGYF1, AP2B1, PNP, COL4A1, CPEB2, GATAD2A, AP1M1, POFUT2, SPHK1, PIEZO2, KLHL8, NFATC2IP, H2AZ1, CTSZ, CHD1L, FYCO1, MDK, C1GALT1, GNL3L, ZNF559, GNS, ABRAXAS1, CYSLTR1, MTERF2, ZFP14, WNT5A, TMEM229B

Column: pcbi.1010761.s009.xlsx-Endo_GEMs-V2173
Genes (28): PIK3C2A, STX3, DHX30, POLD4, CCAR2, TSLIG3C, TANGO6, DGKQ, C19orf33, MAP3K7CL, CEMIP2, ESAM, TFCP2, ZNF439, FBLN1, SRBD1, ITGA1, ZC3H4, DGKH, PMS1, AP4B1, CERK, MYC, NEK7, SEC24D, TRAF1, HEATR5B, DBF4

Column: pcbi.1010761.s009.xlsx-Endo_GEMs-V2174
Genes (26): ADAT1, RFWD3, GSTP1, CCDC186, USP10, MAVS, TMEM164, PAQR7, LENG8, CYB561D2, CSNK2A2, BRD9, CHD7, ZBED4, SP140, ICA1, ATF7IP2, CHIC1, NPC2, CRABP2, CAPN10, ECD, TPCN2, CTBP2, GBP5, PDE9A

Column: pcbi.1010761.s009.xlsx-Endo_GEMs-V2175
Genes (26): HK2, SWSAP1, ARHGEF15, EPS8L1, PLAU, CCDC80, RTP4, PPOX, RASSF3, SSH1, ELL2, HYCC1, CEP192, SLC18B1, TCP11L2, NICN1, NLK, TBC1D4, KLF7, TSPYL4, IL4I1, SLC7A5, CASC3, ZBTB1, SKIC3, PI4KA

Column: pcbi.1010761.s009.xlsx-Endo_GEMs-V2176
Genes (27): ZC3H18, SLC17A5, DEPDC5, PAN3, HIPK1, IFI30, NAIP, CALHM6, LIMS2, ZNF641, TNKS2, EGFL7, DUSP23, RBM27, NAIF1, AMMECR1, PPP1R14A, RDH13, ZBED4, GPNMB, S100A11, RENBP, ZNF687, B3GALT4, BIRC5, ASTE1, PGGHG

Column: pcbi.1010761.s009.xlsx-Endo_GEMs-V2177
Genes (29): WDR48, CAVIN1, CLCA4, C1QC, ZMYM6, LEF1, ZNF225, EPS8L1, TMEM106B, SCAMP1, YTHDF1, C2CD5, ZNF587, ADTRP, PHF8, ZNF426, ABHD3, EPAS1, SNX10, GPS2, COL18A1, DXO, CLU, CWF19L1, KPNA6, WDR54, CCDC91, FSD1, CA2

Column: pcbi.1010761.s009.xlsx-Endo_GEMs-V2178
Genes (26): COL5A3, CYTL1, FKBP11, MCAM, PRKCA, ZXDA, ULK4, TBKBP1, HIPK3, DENND1A, HELZ2, CAVIN2, NOMO3, ZNF518A, CD101, TIE1, DIS3L2, LIMS2, CUTC, TNPO3, UBOX5, COG3, VPS8, MORC3, SETD7, VIRMA

Column: pcbi.1010761.s009.xlsx-Endo_GEMs-V2179
Genes (28): ZNF793, CXCL9, AK9, SPOPL, ANKRD28, GPATCH2L, KRT18, NR2F1, ASAH1, SPATA33, HACE1, TPK1, ARK2C, PDE2A, SPHK1, ANKRD36B, PRIMPOL, ABCA1, LSM14B, CDH5, HTRA1, ZC3H12A, ITGA1, TMEM170A, NABP1, ARID1B, TRIM52, CKAP4

Column: pcbi.1010761.s009.xlsx-Endo_GEMs-V2180
Genes (28): SORBS2, YBX3, COL3A1, RNF41, ZC3H18, FOSB, ZNF600, PYROXD1, DUSP22, MED13L, IKBKE, ZNF236, MMGT1, SKIC3, CITED2, NIBAN1, KIF21B, KDM2A, ZNF559, KIAA0513, SRF, ARFGEF1, TBPL1, CA11, ANAPC1, SELENOO, CAMK2D, USP7

Column: pcbi.1010761.s009.xlsx-Endo_GEMs-V2181
Genes (25): P4HA1, CTSO, CDKN2C, MXI1, ATF2, FAM13B, TNFSF10, HERC4, ABHD3, ZNF510, PRKCA, TGFA, ZNF211, ABHD10, RANBP10, ACER3, KLK10, PDK4, THRA, PRKACA, HELZ2, B3GALT4, KCTD12, KANK3, MAP3K7CL

Column: pcbi.1010761.s009.xlsx-Endo_GEMs-V2182
Genes (27): MAP3K14, RAB31, THRA, HYAL2, CLOCK, SERINC5, PXDN, PIBF1, TRAPPC2, FGFR1, NCOA4, ACTA1, ARFGEF1, SLC7A5, FEM1A, ZFP62, NUFIP2, ACSF3, C3orf62, CCNL2, CEP78, CEP250, ZNF276, AKAP17A, MANBA, ZRANB1, IFT38

Column: pcbi.1010761.s009.xlsx-Endo_GEMs-V2183
Genes (27): HTRA1, PLEKHA1, MLLT6, B3GALT4, KIF13B, NCOA1, ZNF766, RAB2B, ZNF248, AKAP11, BACE2, TBC1D10B, C2CD3, ZFX, MMGT1, SLC39A9, CRTC1, ATG14, KLHDC10, TRIOBP, ZNF224, AKAP12, IGHMBP2, TMX3, OLFM2, APOBEC3H, UBE2V1

Column: pcbi.1010761.s009.xlsx-Endo_GEMs-V2184
Genes (27): CCNT2, MRNIP, SC5D, HOOK3, PPIP5K2, ADARB1, SLC18B1, DPP8, MAP1LC3A, LGALS1, PDGFB, KAT6A, GPATCH1, GALT, CD93, CUX1, XPO1, FBRS, LRIF1, GADD45G, SLC25A44, MMAA, SDE2, CLDN3, ZHX2, LGALS8, SLK

Column: pcbi.1010761.s009.xlsx-Endo_GEMs-V2185
Genes (28): ZNF234, TTC33, RERE, MGLL, ZNF44, LCOR, DIRAS3, GALNT1, POLR3E, CBLB, TARBP1, APC, PTGR3, CD34, TMEM65, AK9, LTF, RABGAP1, PROX1, CNNM3, IL13RA2, MAP4K5, FEZ1, BTAF1, DPP8, NCOA7, SRGAP2, NR4A2

Column: pcbi.1010761.s009.xlsx-Endo_GEMs-V2186
Genes (26): GZF1, PARP12, SLC43A2, MTMR6, FBRSL1, GABARAPL1, AGL, RNF14, RETREG3, NFAT5, ABHD5, PTPN9, ZC3H4, DBT, PIM2, RNF220, ARHGEF15, NCF4, TUBB, USP7, ISG15, COL4A1, MCM5, HES4, XYLT1, OLFML2A

Column: pcbi.1010761.s009.xlsx-Endo_GEMs-V2187
Genes (29): CHSY1, CENPT, ITPRID2, TSHZ3, SPNS2, CREM, IFIT2, TFCP2, DIP2A, CAV1, DTNBP1, WDR44, ZNF783, THADA, SLC25A44, CCP110, PRSS23, CHRNE, DCLRE1C, DPP8, ZNF606, HMG20A, MYLK, OGG1, ZZEF1, PARP12, ZNF875, IKBKB, LRP3

Column: pcbi.1010761.s009.xlsx-Endo_GEMs-V2188
Genes (26): RAD9A, PPP6R3, EML4, ADGRL4, PHC2, ADHFE1, SLC60A2, GNL3L, C2CD5, NUDT7, HARBI1, RFX3, CXCL13, ISG20L2, RC3H1, PDPK1, TMEM140, SETD1B, HSPG2, TTC33, TRPV2, LGALS3, NCOA2, ATAD2, N4BP2, CLEC14A

Column: pcbi.1010761.s009.xlsx-Endo_GEMs-V2189
Genes (26): HPS1, PRKAR2A, PHACTR1, BPGM, NT5C3A, FAM76A, OTUD5, RAB13, CUL4A, RNF122, ITGA6, ZNF780A, HIPK3, DLG4, ZNF518A, IKBKB, TOPORS, NLRP3, TMEM63A, ADNP, PIAS3, GPM6B, SYNC, MZB1, CCDC71L, PPP1R21

Column: pcbi.1010761.s009.xlsx-Endo_GEMs-V2190
Genes (26): SBF2, KRT6A, NUDT7, ZBTB34, ZNF514, UBR4, TMEM120A, ITGAE, CLK4, SRGN, RPS6KB1, TOB1, PDE7A, LGALS1, GAB1, ZNF75A, SLA, XRCC4, ACER3, MMP2, RAB2B, KIF3A, GCNT2, MRE11, TMEM161B, SBNO2

Column: pcbi.1010761.s009.xlsx-Endo_GEMs-V2191
Genes (26): B3GNT2, BOLA2B, TBC1D19, FHOD1, HYCC1, XBP1, CAAP1, ABHD3, ZBTB49, XRN1, ZNF430, MRPL10, TUBB2A, BACH1, ZNF792, PTBP2, ATF1, ASRGL1, SMAD9, F8, USP7, BNIP3, MKNK1, ZBTB24, POMC, PSPC1

Column: pcbi.1010761.s009.xlsx-Endo_GEMs-V2192
Genes (27): TET2, LYN, S100A13, RNF44, MTSS1, WASHC2C, ZNF516, CPLX1, RDH11, KCNE3, HAUS2, CNKSR3, KAT8, ANKRD36B, ZNF12, XKR8, UAP1, PBRM1, CCDC80, DHX37, MTO1, ADAM17, SLFN11, IFI44, PTCH1, MILR1, SLC16A7

Column: pcbi.1010761.s009.xlsx-Endo_GEMs-V2193
Genes (27): TRIM66, LYPLAL1, ECM1, PDE12, RELCH, ABAT, LGMN, MMP3, COL13A1, TRAF5, ZBTB44, KLF7, MAPKAPK2, GPX3, ZNF276, ACSL1, BAG3, NREP, RGS2, NAMPT, DUSP23, LRRC8D, RRN3, SDR42E2, CRTC3, XRCC4, TMEM260

Column: pcbi.1010761.s009.xlsx-Endo_GEMs-V2194
Genes (28): ANKRD52, LIN37, VWF, ZFP82, SPSB2, TPK1, RAB1B, MMP2, NFKBIA, ZNF611, TMEM120B, GTF2B, NPRL2, FBXL3, EXOC4, SAMD9L, MGRN1, EXD3, ME2, HTT, SLC20A1, MMEL1, LARP4B, MAPK14, EBLN2, PLCG2, ELK3, CDS2

Column: pcbi.1010761.s009.xlsx-Endo_GEMs-V2195
Genes (26): PHF2, PRR12, ADARB1, NRIP1, OSGIN2, FICD, FIG4, CPSF7, ZRSR2, ZSWIM9, DENND4C, ZNF654, PPP1R12C, MYCT1, SLC2A11, H3-5, H6PD, RPL7, ZNF780A, ICAM1, ATG7, VWF, ANKH, CRIP2, KLK10, MAML3

Column: pcbi.1010761.s009.xlsx-Endo_GEMs-V2196
Genes (27): PTPN12, CDK10, STXBP3, SATB1, NRP1, EZH1, RPS6KA3, ZNF800, ETV6, CNTNAP3B, ENTPD1, GADD45G, AP5Z1, HMGCR, PIEZO1, CARS2, UBE4B, RPA4, TMPRSS11D, TMEM107, TUBB6, PEX26, PLEKHM1, SPAST, ZNF583, ABCC10, PPM1F

Column: pcbi.1010761.s009.xlsx-Endo_GEMs-V2197
Genes (25): TMEM131L, PPFIBP1, TUBD1, RPL23A, BANP, BTBD9, SGSM2, BROX, BST1, ZNF684, SHPRH, SPON1, IGF2R, ABRAXAS1, SMAD3, D2HGDH, CTBS, NIN, KCNK6, NACC2, SLC16A3, CLSTN1, CHM, SOX4, ZNF395

Column: pcbi.1010761.s009.xlsx-Endo_GEMs-V2198
Genes (25): FDCSP, ZNF316, TRMT1, HDAC4, NTHL1, DLC1, SNAPC4, PBXIP1, DHX57, PECAM1, ZCCHC18, SORD, MYD88, SH2B1, CD74, ATP1B3, DRC8, TRIM66, CD36, MRTFB, PTHLH, INHBA, SEC31B, CRYZL1, GNL3L

Column: pcbi.1010761.s009.xlsx-Endo_GEMs-V2199
Genes (27): CSNK2A2, ARID1B, AGL, SEC23A, EED, MAP3K7, ETS2, XPO4, KRT5, RABEP2, CLDN14, ARHGAP12, TIRAP, SELENOM, TNRC6C, ZFR, ADNP2, TRIM66, CLN3, TRAPPC8, CAMK1D, FOXK1, METAP1D, ZNF383, NLRC5, BCO2, CSNK1G3

Column: pcbi.1010761.s009.xlsx-Endo_GEMs-V2200
Genes (28): DYNC1LI2, MEF2A, ZNF83, PLTP, SLC38A12, FES, SLX1A, EGR3, COG1, MSMP, DDX10, MAP3K1, RFLNB, TIMP1, ZMYND8, RNGTT, ZNF524, MXI1, ABCA7, TCHP, SMG5, ZMYND11, C1orf56, OGG1, MIDN, CYP2R1, ZNF224, TYROBP

Column: pcbi.1010761.s009.xlsx-Endo_GEMs-V2201
Genes (27): STAU2, TGFBR1, ZNF652, PIGG, SUZ12, RAD51D, CLEC14A, TTC21A, HDDC3, LYSMD3, FKBP15, TRAFD1, SYS1, TMEM40, DCAF15, SP3, BST1, TIE1, PLPPR2, CCDC88A, PLCG1, AKT3, CHST2, HPS3, MAP4K2, N4BP1, ACTR3B

Column: pcbi.1010761.s009.xlsx-Endo_GEMs-V2202
Genes (28): PSME4, DSP, RFX3, CC2D1A, MED13L, ZBTB18, ZNF160, RANBP9, CBL, E2F3, ZNF787, MAP3K11, RIN2, SLC26A11, G2E3, DUSP22, TP53INP2, AKAP17A, ULK1, ZBTB10, JHY, DCLRE1C, CLEC14A, PRKCE, ENGASE, PDK1, IKBKB, ARHGAP25

Column: pcbi.1010761.s009.xlsx-Endo_GEMs-V2203
Genes (27): MAPDA, SEMA4F, BCKDHA, ZNF407, AP2B1, GNB5, TOPORS, PDLIM4, ARRB1, F8A1, NPEPL1, GPALPP1, TAF4, F2RL3, LY96, ARHGAP35, CDYL2, ZNF224, LMOD3, TUBGCP5, MTERF1, SLC30A1, RAD51B, AKAP10, DDHD1, PACS1, RAPGEF1

Column: pcbi.1010761.s009.xlsx-Endo_GEMs-V2204
Genes (28): NPDC1, AMPD2, NUP50, WWC3, HENMT1, BTG1, GPRASP1, OTULIN, SF3B3, DDX19A, RIPK3, RNF168, ZNF518B, XPO7, TFPI, CCDC7, USP38, MAGT1, PECR, CTSZ, ZBTB11, CEP290, MYO5A, SLK, DMXL2, RANBP2, FBXL20, SLC39A9

Column: pcbi.1010761.s009.xlsx-Endo_GEMs-V2205
Genes (28): CTSD, MSRB1, IFI6, PROX1, RANGRF, S100A6, SLC26A2, ACE, FAM184B, SP2, RAD54L2, SUMO4, ZFP82, MTG1, AMZ1, IGFBP3, JAZF1, XPO6, RAB8B, ATG7, MYL2, HMG20A, PILRB, MAP2K6, RFX1, ARID2, BNIP3L, HES1

Column: pcbi.1010761.s009.xlsx-Endo_GEMs-V2206
Genes (25): TBPL1, ANKDD1A, ST3GAL6, PAFAH2, TBC1D19, ZCCHC7, KIN, XRN1, INAFM2, CREB3L2, PCNX4, ATXN7L1, HOXB3, INPP5A, CPEB4, RANBP6, IL23A, PPP1R12C, C15orf40, ELK3, STX17, RPL3, ZNF707, SLC6A6, SYT15

Column: pcbi.1010761.s009.xlsx-Endo_GEMs-V2207
Genes (28): SLC25A38, PPIL2, TMEM245, CIPC, TARBP1, OTUD5, USP9X, LDB2, ANKZF1, TECPR1, LRCH3, PRIMPOL, BCAT1, GABARAPL1, FRMD4A, CYBRD1, KLHL18, PI3, MBD6, SLC2A6, SWAP70, DUOX1, GPR68, TAB3, DGKH, ZBTB21, DCAF15, KIZ

Column: pcbi.1010761.s009.xlsx-Endo_GEMs-V2208
Genes (29): TOX2, KDM6A, TRIM35, ZDHHC21, MAST4, RBP1, STRN, FOXK1, USP10, PSMA6, PRKD3, KPNA5, ACAT1, ZNF529, METTL3, ZNF230, H2AZ1, MAP2K7, IL32, SYNE3, DDIT4, HBEGF, ANAPC1, RNF125, TUBB2A, CHFR, ARSD, CAMK2D, CTSS

Column: pcbi.1010761.s009.xlsx-Endo_GEMs-V2209
Genes (27): MTHFR, TMEM245, DOCK9, IRAK4, ANKRD17, FBXO44, TMEM41B, PHKG2, COX18, PPP1R3D, DHX57, ATF7IP2, CD14, STX3, NEK4, RECQL, PLXDC2, COQ10A, ANXA1, EXOC2, SLC20A1, SPNS3, KRI1, S100A7, MAST4, ENTPD4, MAP3K14

Column: pcbi.1010761.s009.xlsx-Endo_GEMs-V2210
Genes (28): COL1A2, RRN3, FAM199X, NGDN, CCNYL1, SLC40A1, ZBTB18, ZNF675, SENP5, LCN2, ADARB1, TMEM170A, USP32, GLYR1, TSLIG3B, NAP1L5, RAI14, CLSTN1, MLLT3, ZNF224, ZNF8, TSLIG3C, ZSWIM9, ZNF793, APPL1, LDB2, SERPING1, TAOK2

Column: pcbi.1010761.s009.xlsx-Endo_GEMs-V2211
Genes (25): GRK3, VPS45, STRBP, ZNF92, POLR2M, ZNF880, ANKS3, FMO5, HMGCR, ZNF708, WDR89, CAPS, ZMYND11, NPPC, DGKH, RFFL, TSPAN4, IFRD1, ABHD2, IRAK1, SLC25A26, HEATR1, SETD2, CCNYL1, RAD17

Column: pcbi.1010761.s009.xlsx-Endo_GEMs-V2212
Genes (26): TSPYL2, CHRNB1, AZI2, TBC1D19, DIAPH2, EP300, TRIQK, CHM, PDGFRB, FUCA1, MLKL, NOTCH2, IL1R1, SP140L, CRTC3, PTBP2, LHPP, MAP1LC3A, KCNK12, MTMR1, MIDN, TSPAN4, TBPL1, FOXK2, CREBZF, C5orf22

Column: pcbi.1010761.s009.xlsx-Endo_GEMs-V2213
Genes (24): CCL21, IL33, IPCEF1, DCP2, KRTDAP, RAPGEF6, XRRA1, ATG9A, SYNE3, A2M, TTC12, SFR1, BRF1, SLF1, TIMP2, SLC20A1, CST1, ATXN7L3B, DSTYK, MKLN1, ABCD1, TAF8, TRIM21, QSOX1

Column: pcbi.1010761.s009.xlsx-Endo_GEMs-V2214
Genes (27): GRAMD1B, HGS, IFT38, MAP3K10, SH2B3, POLR2M, SOD2, TSPAN4, ZNF836, VPS11, SH3BGRL2, GATAD1, FAM13A, HDAC4, AP1G2, PPP1R15B, RFX1, TLE3, PRSS23, ZHX3, RMDN2, FLOT2, USP9Y, BRD10, CLEC4C, NFAM1, RBM48

Column: pcbi.1010761.s009.xlsx-Endo_GEMs-V2215
Genes (28): SAMD8, MEGF9, ACAT1, CNKSR3, DNAJA4, IRF7, INPP4A, AKAP8, DZIP3, NEK9, PGGT1B, BCL2L11, LYN, NNMT, CMTR2, OTUD1, CES4A, RBM14, MCM9, DNAJB4, RNF130, NAPEPLD, TMEM158, WDSUB1, RLF, CLEC14A, LRIG1, HINFP

Column: pcbi.1010761.s009.xlsx-Endo_GEMs-V2216
Genes (27): PIK3CA, AKAP10, MAFF, RAB20, PACS1, PTN, MPHOSPH9, ADAT2, USF3, ABHD18, FAM162B, WDR82, BRD1, NDST2, MYH11, FTH1, MGP, MED23, CTSZ, CCPG1, UBE2Q1, DCTN4, KIAA0319L, TM7SF2, CENPT, ACTN1, MGST2
